Gene lists read by software from the paper's tables and supplementary files (Rummagene). Names were converted to human gene symbols, whatever the organism studied; row order is not kept.

Genes (32): AARS1, ANG, CTIF, DENR, DHX34, EZH2, FBXO17, GNL2, HINT3, KHDRBS3, LSM4, MRPL54, MRPS28, MRPS31, MTRF1, NCBP2, NPM1, PELO, PIH1D1, PPIH, RBFOX2, RPS19BP1, RPUSD1, SMG5, SPATS2, TRMT1, UPF3B, VARS2, XPOT, YARS1, ZC3H13, ZFC3H1
Column: 12938_2020_Article_812.nxml--Genepair1
Caption: The analysis process of present study is shown in Fig. **1**  37-RRGP prognostic signature informationTRMT6UPF3BAIMP1QTRT1DHX34ISG20L2YARSDHX58CIRBPSRRTPA2G4SMG5ABCE1ACO1TXNL4AZC3H13MRPL40RPL15PRPF8SRPK2DDX59PPRC1PPARGC1ACNOT6ESF1EEF1E1SF3B4RRP12SRA1RPL9DDX60REXO4NOL7

Genes (33): ABCE1, ACO1, AIMP1, CIRBP, CNOT6, DDX59, DDX60, DHX34, DHX58, EEF1E1, ESF1, ISG20L2, MRPL40, NOL7, PA2G4, PPARGC1A, PPRC1, PRPF8, QTRT1, REXO4, RPL15, RPL9, RRP12, SF3B4, SMG5, SRA1, SRPK2, SRRT, TRMT6, TXNL4A, UPF3B, YARS1, ZC3H13
Column: 12938_2020_Article_812.nxml--Genepair1_1

Paper: PMC7461748
